Paper: PMC11245404
Gene lists read by software from the paper's tables and supplementary files (Rummagene). Names were converted to human gene symbols, whatever the organism studied; row order is not kept.

Column: CTM2-14-e1759-s004.docx-6-Supplementary_Table_7_Overview_of_unique_peptide_identification_by_LC-MS_MS_15
Genes (109): AAGAB ADAM12 ANKRD12 ARL8B ARPC1B ATP6V1D ATXN10 CANX CCSER2 CHSY1 CLIP4 CNTNAP4 COBLL1 COG3 COL1A1 COL3A1 COL4A2 CRKL DAB2 DAGLB DCAF6 DDB1 DDX17 EIF3A ELF2 ENSA EXOC6B FAM120B FAM20B FBN2 FCGBP FHDC1 FN1 FNBP4 FNDC3B FOXJ2 FUT8 GABPB2 GON4L GUCY1A2 HSP90B1 ID3 IL1RAP KIF21A KMT2C LLGL2 LRCH3 LRP1 LTBP1 MAP2K2 MAPK9 MDM2 MFAP5 MYO9B NFATC3 NIPSNAP2 NOP58 NRDC NYAP2 OGA PACS1 PAPOLA PAPPA PAPPA2 PCGF6 PDLIM5 PEX6 PHF20L1 PIP5K1C POGLUT3 POU2F1 PRKDC PSG1 PSG5 PSG6 PSG8 RAD23B RAP1B RASA1 RGPD1 RGPD2 RRAGB SCMH1 SF3B3 SFSWAP SLC35E2B SPAG9 SPAST SQSTM1 SRCAP SSR2 STK3 TCEA1 TEAD4 TFG TMEM209 TMEM245 TPM4 TTC3 UBA2 UBAP2 VASP YWHAE YY1AP1 ZNF121 ZNF410 ZNF90 ZNF91 ZYG11A
